Paper: PMC2516917
Source: Rummagene, which extracts columns of genes from supplementary tables. Genes are given as human symbols even where the study used another organism, and not in the table's order.

Column: v1.xml-Table_1-Gene_symbol
Genes (21): ABCC3 CAPN6 CRABP2 CXCL6 FADS2 FAM167A GATA3 GLIS3 GPRC5B GSTP1 LMO3 ME1 PDK4 PFKFB3 PTGS2 SERPINA5 SLFN11 SNCG SYBU TENT5A TGFBR3

Column: v1.xml-Table_2-Gene_symbol
Genes (10): CENPN ENTPD5 GOLM1 GPR160 GUCY1A1 KCNN2 LRIG1 SIM2 SPOCK1 TARP
